Gene lists read by software from the paper's tables and supplementary files (Rummagene). Names were converted to human gene symbols, whatever the organism studied; row order is not kept.

Genes (5): IL17A, IL17RB, ERBB2, EGFR, IL17RA
Column: 41598_2017_Article_7489.nxml--Abbreviation
Caption: was revealed by a polymer dextran coupled with the secondary antibody and peroxidase for **1**  Primary antibodies, dilution, antigenic retrieval, incubation times and abbreviations used in this studyEGFRMUC1-CTERPRHER2LC3bIL17AIL17RAIL17RB

Paper: PMC5543200
